Paper: PMC3259116
Gene lists read by software from the paper's tables and supplementary files (Rummagene). Names were converted to human gene symbols, whatever the organism studied; row order is not kept.

Column: 1756-9966-30-116.pdf-3-Gene_symbol; 1756-9966-30-116.nxml--Gene_symbol
Caption: analysis of microarray there are only 172 differentially genes expressed between FA2 group and FA**3**  Partial list of the differentially expressed genes between FA2 and FA3BMPR1ANpm1Ddr2Rpa1ANXA1SPARCCdca7TNFRSF12ALIMS1Fn1EMILIN1ITGA9DDR2LPPPKP4HSP90AA1ENAHCLIC4KRT17FlncCdx2CTHPMP22PpargDbhCLEC2ILGALS9PPARGVDRDKKL1
Genes (20): CLIC4, HSP90AA1, LGALS9, CTH, ENAH, PPARG, PMP22, EMILIN1, ITGA9, VDR, LPP, SPARC, ANXA1, DKKL1, KRT17, BMPR1A, TNFRSF12A, DDR2, PKP4, LIMS1
